Gene lists read by software from the paper's tables and supplementary files (Rummagene). Names were converted to human gene symbols, whatever the organism studied; row order is not kept.

Genes (19): ZNF439, CAPG, LAMC1, HNRNPAB, HSPA2, PSMA3, VBP1, PGM3, ME1, CSTB, HSPD1, DDAH2, ALDH7A1, PLPBP, CS, CAST, RHOA, BLMH, F9
Column: v1.xml-Table_2-Up-Regulated_Proteins

Paper: PMC3755741
